Source: Rummagene, which extracts columns of genes from supplementary tables. Genes are given as human symbols even where the study used another organism, and not in the table's order.

Genes (8): ALDH1A2, CHD5, FBP1, FOXD3, IGFBP3, RASSF1, SPARC, ZNF671
Column: ijo-64-06-05650.nxml-Table_II-Genes

Genes (5): AGR2, CBX8, GABRP, HOXA9, SLC6A12
Column: ijo-64-06-05650.nxml-Table_III-Oncogenes

Paper: PMC11095605
